Paper: PMC13744143
Source: Rummagene, which extracts columns of genes from supplementary tables. Genes are given as human symbols even where the study used another organism, and not in the table's order.

Column: CAM4-15-e72496-s001.docx-0-Gene_symbol
Genes (9): MMP3, PLOD2, UTY, CTHRC1, GPRC5A, POLR2F, S100A9, DEFA1, CALD1
